Paper: PMC13608587
Source: Rummagene, which extracts columns of genes from supplementary tables. Genes are given as human symbols even where the study used another organism, and not in the table's order.

Column: v1.xml-Table_9-Variant
Genes (5): BAG6, C6orf47, CLIC1, GPANK1, PRB3
